Paper: PMC8013979 (part 2 of 3)
Source: Rummagene, which extracts columns of genes from supplementary tables. Genes are given as human symbols even where the study used another organism, and not in the table's order.

Column: Table_1.XLSX-Table_S9-Table_S9_Prognosis-related_genes_from_WGCNA_between_m6A_cluster_1_and_2
Genes (2193): MACO1, MOSPD2, PCMT1, INVS, RTL6, ARLN, ZNRF3, DNAJA1, METTL14, EXOSC1, TADA1, CRPPA, SPTBN1, SNX4, PIK3CB, C4orf33, SKIC3, IFT88, ACHE, ACADM, GET1, UBQLN1, CCP110, CHST9, KMT2C, GALK2, TCAF1, SPOPL, LRRC28, CPNE3, AGPS, ATMIN, SRFBP1, PGAM1, SYNM, PELO, FAM114A1, STX12, MAP1LC3B, ZNF718, TUBGCP5, CDC123, CHAMP1, C19orf73, GLIPR1L2, DARS1, BTD, HMGN2, FBXO8, EMG1, ATOSA, SMC3, CPEB4, LIMCH1, NIPBL, MYDGF, POP5, ZNF805, NOAZFP, VPS36, SMAD2, PANK3, ZXDA, ANKRD33B, TNFRSF10A, JTB, CREBRF, SLC9D1, TIMM21, OXR1, ZNF616, MRPS14, ZNF813, ZCCHC14, SYPL1, TTC12, DIAPH2, IRAK1BP1, BDP1, PHAX, TOB1, SRP72, BOLA3, FER, KIDINS220, STEEP1, COPS4, RPS6KA3, SOCS6, STAM2, ACAP2, MARF1, EPC2, NUP133, COL4A4, KATNAL1, PKP4, RLN2, SLC39A8, CSTF1, S100A6, GEMIN5, ARHGAP32, WDHD1, PSMD5, RPS20, ERO1A, ZNF570, PDPK1, CTDSPL, RNF180, MAP2K5, SPG11, ZNF551, TDG, EDAR, PCNP, CFAP418, TMTC2, RND3, CASP3, RAD18, KAT2B, SGSM1, SMAD4, RAD23B, RGMB, DDX50, SEPSECS, MYCBP2, ALG10, PPP1R12B, BRD3, PTGR3, PSME2, SHROOM3, TXNL1, ATRX, MRPL50, PGAM4, SLC2A13, RALBP1, DNAJB4, ABI2, SNX9, PSIP1, PIK3R2, SLC30A1, GNA13, DNAJC18, GCNT4, PPFIBP1, PDCL, LEMD3, ATP13A4, EMP3, TMEM18, SAMD15, DYNLL2, DBT, ATP6V1B2, ASB8, NME1, CUL4A, EIF2A, CLTC, CAB39L, ZNF184, ZIK1, CYP2U1, FOCAD, NFU1, FUBP3, SKIDA1, ZNF260, PYM1, ZNF320, FAIM, AK7, NOPCHAP1, ZNF429, HIPK3, TADA2B, TXNRD1, DHX29, CEP350, LRPPRC, CNNM2, TSPYL1, SNN, NUDT1, TOPORS, MRPS18C, RIN2, TMED5, DYNC1LI2, ZNF543, BCAR3, EPS8, CIB1, TEAD1, PTAR1, FRYL, PJA2, PIGM, WFDC3, BOD1L1, ZNF28, LEO1, KAT6B, NUP160, ELAC1, PEX1, MTMR12, UNC13B, RBM48, IPPK, AP1G1, POGLUT2, TRMT10A, LRRC40, RPS6KA5, ING3, TCP11L1, CNOT4, SORBS2, TRIQK, IFT38, RCAN2, ERI2, PCMTD2, ZNF322, DGKE, C2orf42, IQGAP2, MGAT2, ASAP2, CRADD, ZMIZ1, ARNT, ZNF426, SOS1, MATCAP2, WDR11, NCOA7, PHACTR2, GARNL3, KRT10, TMEM245, CRBN, DISP1, CDK2, ZFP90, BMPR2, RSPH3, POLR3G, PRKAR1A, STN1, AJAP1, CMTR2, KIAA1671, FADS1, ZNF106, PHLDA2, ARID5B, FAM120AOS, MGA, TTC27, LNX1, TNKS2, CPPED1, SETBP1, RAB11A, HOXA6, KIF16B, METTL25, ANKIB1, ACSS3, HINT3, SCFD2, CCSER1, KATNBL1, ACVR2B, DIP2B, RAB7A, CDKL2, ZNF33B, DCTN4, BST1, DZIP3, RAB3GAP2, GUCY1A1, ZBTB21, GEMIN7, WDR75, ARMH3, FOXN3, CCDC43, FAM204A, NFXL1, BBOF1, ZNF230, LTV1, VKORC1, SLC35A3, FAM117B, YES1, LURAP1, BLMH, ZNF420, SNX30, YTHDC1, FAM8A1, ZNF41, ACBD3, ABCB7, ETFBKMT, NSMAF, CCDC6, SECISBP2L, OTOGL, SEC62, ENPP5, GOLM2, TYW3, DDX46, PLEKHM3, ZNF610, CNOT1, TRAPPC11, NCOA3, SLC25A13, CRYZL1, CLCC1, NCKAP5, TMSB10, IGF1R, NSA2, HUNK, POLD4, KHDRBS1, MTAP, CASP7, ZNF821, DCAF13, NTN4, PRR5, ZXDB, KLF4, ICE2, NOP58, PICALM, SYCE1L, AASDH, SERTAD4, TOMM20, MBLAC2, GPALPP1, ERO1B, NBR1, ZNF770, ARHGEF10, DENND5B, BTBD8, ASXL2, BICRAL, ARHGAP26, GOLGB1, TTC19, TSPYL4, ZNF566, FAXDC2, CCSER2, FAM76A, CNOT8, HIPK1, ZDHHC9, ASGR1, EXTL2, BCL9, SULT1C4, RNF141, KLF7, TMEM170A, PIAS1, LCLAT1, ZSCAN25, KLHL5, ZNF860, GALNT7, GALNT4, RMDN1, SHANK2, TRIM35, CCNI, PBX1, NCOA1, RAB5B, ANKRD46, ITFG1, CNPY2, ZNF350, MAML2, TFDP1, GLIS3, PI3, UCHL5, EPC1, CTNND1, CCNG1, TDP2, ADAM22, ERLIN2, ZNF287, B3GALNT1, KRAS, DNAL1, CHD6, GIGYF2, ATP11A, SBDS, CDC23, PHLPP1, CCNY, VWA8, RNF20, ZNF816, PRDX3, IFI44, OARD1, DHX9, IL17RD, MIER3, SLC25A24, NAALADL2, PDZRN3, RPA1, TTLL11, GSK3B, ZBTB6, KLHL12, SRSF8, STAT5B, AIDA, DLG3, ASNSD1, BLTP3B, ELP1, KLLN, ZZZ3, ZBED8L, CPT1A, SLMAP, ZNF440, WDR48, EPB41L4A, ZNF346, RABL3, ZNF462, RPUSD4, INIP, PTK2, YPEL2, KMT2A, TEX2, BBLN, NBAS, KCTD16, SMARCA5, DSC2, LIN54, ARHGAP28, CNN3, CERT1, OR2C1, PKP2, FAR2, HSPA8, UQCC2, DDX60, EDA2R, PIK3CA, CHMP2B, WDR17, MINDY2, YIPF6, ERMAP, ISG15, ROCK2, TRIM44, IFNAR1, BRF2, EFCAB14, ZNF699, ABRAXAS2, GALC, AR, EID1, LAMTOR2, ATP11B, DDB1, CAND1, IDI1, VCPIP1, LIAS, CAP1, PTPRG, RNF19B, RAB18, NONO, MBP, SCAF11, MYORG, MIEF1, DGKH, EFNA3, KLHL11, APPBP2, PEDS1, TMEM220, CDC40, PCYOX1, CARNMT1, NOA1, EIF3L, THAP1, ERVW-1, TMBIM1, RNF13, DET1, EIF4G2, ANKRD17, SNIP1, ZNF268, NMNAT1, JPT1, ZFP3, C1D, CYFIP1, CNST, ANXA7, GFUS, RHBDD1, DAPK1, CENPP, OCIAD1, SPRED1, CPNE7, AGPAT2, CWF19L2, FSAF1, ZSCAN31, ZNF611, RAPGEF2, ZNF24, FEZ2, PPIH, ASAH2B, PSENEN, CEP290, PEX11B, HM13, ZC4H2, ZFAND1, BBS2, N4BP1, DUSP23, RNF146, LRRC58, UFSP2, HIPK2, MAT2B, ZNF433, MPZL1, MINDY3, BANK1, GPR107, ARHGAP19, CTNNB1, ZNF564, NARS2, ASAH1, DUSP11, PLPBP, CCNYL1, ATG4C, TCAIM, SNX7, ZFP91, HMGCR, VIRMA, GPATCH11, NAPEPLD, SNX13, RFC1, IARS2, TSPO, PUM2, C18orf32, SIRT1, PUM1, PHLDB2, POLK, RPA2, ZFYVE16, PCDHGC3, CCM2, ANKRD12, CCDC167, ALG3, CTSO, ATP1B1, COMMD2, RBM47, CYFIP2, GTPBP10, NFKB1, KIAA1549, AMD1, TRIM23, ZNF398, RORA, UNC119B, DNAJB14, SLC10A5, ZNF256, MARVELD2, PABPC4L, CDC14A, POMK, UBE3A, AK3, MINDY1, DDI2, SNRNP48, RCHY1, CAT, SORBS1, PDE4D, ATF1, DDHD2, MAP3K13, B4GALT7, DCAF12, C9orf85, INTS8, MAP3K1, PARS2, TRAPPC8, PINK1, CTBS, FNIP1, COG6, PKN2, PIGO, MCC, ARID1B, LSM10, NR1D2, ABCG1, CDKL1, RHOA, APPL2, GINM1, PRXL2C, TOB2, ALG2, KIF13A, EXO5, AFG2A, RBBP9, KLHL24, RNF11, AFF1, COBL, MBNL3, ATP11C, METTL16, ZNF569, ALG11, SAMTOR, ITSN2, RANBP6, ZNF791, AKT3, VPS4B, MRFAP1, IFT57, RMND5A, SP4, UPRT, SNX27, GORAB, CRIPT, ZNF425, CDS2, CGGBP1, MIER1, SLK, AKAP11, COL19A1, PPP1CB, GRAMD1C, RIOK3, PAM, NEK11, KLF10, APPL1, KIAA1143, USP38, TAOK3, IQUB, RBM17, CCDC28A, NSD1, FMR1, FBXO15, PLCH1, IKZF5, UEVLD, VPS13B, MAP3K5, HEATR5B, TSTD2, TMOD3, NIPAL3, TUBD1, SKAP2, FAM114A2, MERTK, SDE2, DIS3L, ABRAXAS1, TMEM184C, YPEL5, RTN4R, TEF, OXSR1, THRB, ECPAS, DDX59, POT1, MAPK8, TRHDE, GOSR1, ZDHHC15, PLPP3, FRMD4B, PAFAH2, NPTN, ISCA1, RABGAP1, KLHL36, PCSK5, PLA2G2C, PHF3, SLC67A2, CUL5, PER3, EIF4EBP1, SLC22A23, PSMB4, TXNIP, MFSD8, TMEM232, THAP5, SESN1, KBTBD3, MICU2, TRDMT1, DYNC2H1, HACD2, YWHAE, LRATD2, RHOU, VPS13C, CNOT6L, ERCC6L2, UTP25, ZNF597, VGLL4, DCBLD1, ATL3, LTA4H, SLC12A2, ITGA2, USP12, CDKN2A, ACTR8, PHLDA3, TRAF6, GALK1, BBS9, GALNT12, AKTIP, WWP1, UTP6, AHCYL1, GTPBP8, NUCKS1, SMARCA1, RDX, TGOLN2, HMGB1, DIP2C, ZNF304, SNAP29, PARD3B, AKAP13, RAPH1, RBM43, CPAP, COX11, BUD13, LUZP1, KLF13, IGBP1, ZNF235, FAM161B, UBA6, PGGT1B, YWHAB, RFX3, METAP1, KLF12, TMTC3, TTC33, ZFHX3, SMYD2, GLCE, VPS41, NCKAP1, TACC1, TMEM135, METTL18, DHFR2, TNKS, CHTF8, PARP2, INPP5F, EYA3, NME4, ZFP28, ASXL3, TTI2, RIOK2, KATNA1, KCTD18, ROCK1, KRR1, SLC12A5, RIF1, ZNF583, UBE2S, TMEM170B, KLF3, SNAPC3, ELMO2, RAD50, CDC14B, ZNF614, SMU1, SNX18, FRMPD2, CPM, DCLRE1A, LMTK2, USP24, RNF34, RRAGA, SRGAP1, PEX7, CSNK1A1, TCTN3, ELOVL7, MUC12, SAR1B, AFF3, NUDT21, IFT54, UTP23, SAP30L, AGL, MGAT4A, CALD1, RAB11FIP2, UBAP2, POLE3, PRKCE, DIS3, PNP, POGLUT3, RLF, PCM1, MAPK1, SCAPER, EIF3A, KLHL7, UGDH, PPM1D, NMD3, IFIT1, CBL, TFAM, PEX3, MARK3, CHURC1-FNTB, SYNE1, NAA25, RBCK1, ZNF644, DHX15, SPTY2D1, ILK, PIGK, GSTCD, LRRC49, PFDN2, FKBP14, CSTF2T, ZNF568, CDC42BPA, EDA, PIGP, RBBP5, BPNT1, RNF38, RAD17, FTO, FBXO3, EIF1B, CNOT7, TCP11L2, ATRN, MRPL44, ZNF155, HELQ, ADD3, ZNF510, C1orf74, NRAS, AGGF1, HGF, RAP1A, ZNF347, NAA30, NUDT12, STAM, TXNDC16, PTCH1, CPQ, LRRC1, SHOC2, GPR155, LRIG3, PPP2CB, ERBIN, SLAIN2, GHR, LRCH1, TOMM70, YEATS4, ZNF585A, PRPF38A, ADH5, CHM, AP1AR, ABLIM1, LDAH, MFSD1, ARSK, ZNF649, TOR1AIP1, PHOSPHO2, BBX, GAB1, ZNF595, SHPRH, ZDHHC4, SORT1, ACP1, E2F3, ZNF555, DNAJC27, PIK3R4, SERINC3, FECH, SANBR, GNB5, DENND2C, ENOPH1, ITGAV, TM9SF2, LMBRD1, HNRNPF, KIAA1958, ZFP14, RBMXL1, KMT2E, RPRD1A, MTUS1, VANGL1, ZNF175, VPS26C, LYAR, HSDL1, VPS35, GOLIM4, RSF1, ZNG1A, ARMCX3, HSD17B12, KBTBD6, SGK1, NBEA, MTREX, CCNDBP1, PTPRM, PPIB, METTL24, SPTLC1, TMEM192, UTRN, DNAJA2, UPF2, WAPL, SH3D19, ZNF549, ACER2, DELE1, ANGPTL8, BRWD3, TMEM38B, KLHL27, ARHGEF9, FBXO11, CACHD1, DENND4C, DCAF10, ACVR2A, GLUD1, CHMP4C, STAG2, CCDC121, TM9SF3, SPIN1, ANKRD31, FOXO3, IFT70A, PRKD3, ALMS1, TTC39B, CANX, CDC42, C11orf58, MEF2A, SSC4D, HABP4, MMAA, WWC2, FBXO48, ZC3H12C, PTPN9, RRAS, GPBP1, DFFA, CYP51A1, MTHFD1, PCDHGA9, SS18L2, ASB7, PDE12, LAGE3, DNTTIP1, MAT2A, MFAP3L, FKBP11, DGUOK, MYH10, ORAI3, ZNF773, SRGAP2B, STX7, C5orf24, DYRK4, MBNL2, ZNF180, HNMT, HECTD1, RAB6A, UBXN7, UBE2R2, AVP, PURA, GPD2, AKAP9, CRK, METAP2, PPP2R3A, MOSMO, KLHL8, AJUBA, NEBL, PUSL1, IPO8, BCAS2, ITGA6, ZNF501, CDC50A, HERC3, NMT2, RNF41, HERC5, ZNF618, NUP153, ECHDC1, CHURC1, TESK2, SLFN11, CROT, TOM1L1, ZNF189, LACC1, CCDC149, MAP2K6, FBXO5, ZBED6, ZNF613, MYLK4, ZC3HAV1, PLCB1, GPBP1L1, SCP2, DNAI4, FLRT3, PRDM10, LIFR, SFR1, TEX9, GOLGA7, YPEL1, GCC2, FAT4, GPRASP2, KCNT2, JAK1, ALDH6A1, FAN1, SEC22C, LRRC59, RAB4A, FRMD3, NSL1, MCMBP, ATXN7L1, IMPACT, NFX1, ZBTB20, STK32C, B3GNT2, RBM18, USP34, SP3, GPN3, PDSS2, BPTF, BEND7, ZNF836, DNTTIP2, HEATR3, SLC35D4, MB21D2, HECA, RAB19, ZNF470, UBE2D3, KYAT3, TDRD7, MIMS1, SLC33A1, NME2, CBLL1, ZFYVE9, MAF, ARMCX1, DDX1, KANSL1L, FAM219B, UBAP1, NBL1, MBD5, SPIRE1, ALAD, ICE1, GNB1, ZBTB14, SMC2, TAF1B, EPRS1, MTFR1, PJA1, KLF11, ZNF572, ALG5, ATP1A1, ARHGEF28, ECE2, ADNP2, CLASP2, VTI1A, UFM1, DYNC2LI1, SLC10A7, HMGCS1, DCTN6, LIN7A, GLUD2, TBC1D19, KAT5, MSH2, CCDC186, LATS2, CYBA, ZRANB1, RANGRF, UBR2, NUS1, CCDC117, CDKN2AIP, SORL1, GAB2, WBP4, RAB14, PTPRK, ZNF280D, TES, VEZF1, YTHDF3, AUTS2, MKRN1, RELL1, APH1B, KDM5A, STAG1, ZNF383, SLC60A1, SON, CYP7B1, INTS14, MAPRE2, FKTN, FBXO7, LGR4, TTC28, ILDR2, RAC3, BCKDHA, SLC52A2, RB1, KLHL9, MRTFB, CDC42SE2, DENND11, DCP1A, PRKAR2A, TSLIG3B, CCNG2, ZNF134, MAGEE1, AGTPBP1, ATF6, CALU, PKD2, PDZD2, KBTBD7, MOAP1, CLIC3, CRIM1, PPP1R8, RCAN1, RAG1, PPP3CA, ZNF490, MED28, H2AX, FNDC3A, WAC, LZIC, RBMX, GAPVD1, SLC30A4, TMEM87B, FRK, TRMO, ARL3, AIRIM, PRIM2, MED21, REEP3, AQR, PXYLP1, EPM2A, GNPDA2, GNAQ, STK24, ZC3H13, LMO7, PAFAH1B3, PRPF18, HYCC1, RNASEL, SLC44A1, CA5B, THNSL1, KIAA1328, VMA22, FAM174A, ZNF684, METTL15, VPS13A, ADGRL2, PM20D2, ZNF879, KAT6A, TMEM131L, KITLG, MAP2K4, RASEF, ADIPOR1, DEPTOR, NME7, CSDE1, SOX6, PIGF, RAP2A, AFF4, ABCD3, ELF1, ENPP4, STX17, SASH1, GLE1, NPNT, RAVER2, MSL1, HNRNPU, RAB33B, PELI2, ATXN7L3B, HMG20A, IFIH1, FBXO38, ARPC3, TTF1, EPHA4, LSM14A, MCPH1, CCDC25, SELENOP, SPAG16, RETREG1, SYT11, SMG8, CREBL2, CFAP97, JADE1, POC1B, SGMS2, ZNF441, UBE4A, STRN, LNX2, G3BP2, EIF4E, SWT1, SH3RF1, ZNF407, MSH3, CD46, MED1, ITCH, PLCL1, ATP10D, FDFT1, EXOC4, LAMTOR3, MORF4L1, PDIK1L, KDSR, GCLM, ARHGEF37, ARL5A, PRNP, MCFD2, FCHO2, AIMP1, KIF3B, STEAP2, HNRNPK, PRMT9, PPARG, DR1, ZFR, FOXN2, FARS2, ZNF14, EIF4E3, WDR47, MICAL3, ZNF396, CDC37L1, PARP4, FBXL3, PPP1R15B, LYSMD3, DIMT1, MMUT, TIMP1, DDX18, ASCC1, LENG9, WDFY3, EXOC8, ARB2A, C1QL1, KAZN, C3orf38, CDC73, H2AZ2, NR3C2, GTF2B, ATP7A, ZNF619, LRBA, OSBPL9, PIK3C3, USP8, RPP14, TOGARAM1, CTNNA1, RNF152, MRPL17, PTPN13, LAPTM4A, KMT5B, NAMPT, ATF2, PREPL, ZBTB10, PLD1, SPAG9, TCEAL1, GLI3, MAGI3, MAGT1, SBF2, ASH2L, ANKMY2, NLN, RYBP, ZNF354C, WASL, MAD2L2, HERPUD2, GID8, KIAA0825, KLHL32, ZFP30, BCAP29, NUDT4, PPP4R3B, ANKRD40, FAM120A, ELP4, PALM2AKAP2, ZNF525, SHLD2, ARCN1, MIIP, ZNF658, PRKACB, WFDC10B, FAM47E-STBD1, CTR9, NIPSNAP3A, PON2, PLEKHF1, RBM22, FAM13B, KCTD9, C4orf36, PIGN, UTP4, USP51, MTNAP1, PPP1R2, REL, CAMLG, CADPS2, ACBD5, ZNF627, CLPX, TNFSF13, NAF1, ARFIP1, MIGA1, ARPP19, CDK19, ARL14EP, LONP2, SUSD6, YTHDF2, DIAPH1, SH3GLB1, GOLPH3L, TALDO1, FASTKD3, MYO9A, IPO5, GNG12, HCFC2, CENPC, SAA4, ZNF143, TANGO6, XPR1, MBD2, TMPPE, ZNF415, ZNF25, ZNF473, INTS12, PRCP, PDS5B, ROM1, POFUT3, ZNF749, FEM1B, XPOT, TRIP12, CEP20, SCAF8, SH3BP4, NCOA2, TRIM24, ZNF516, XPO7, UBTD2, ATL1, ZFP62, PAIP2, BRAF, MRPL30, SPRYD7, GNG10, SERBP1, GABPA, MPDZ, MFAP3, BCDIN3D, ARL6, DDX6, EIF4B, RBM45, BLTP1, SEMA5A, AKAP3, PABPC1, FBXW11, WLS, ARHGAP5, SERINC1, MSL2, ATXN1, FBXO28, SH3BGRL3, SOCS5, ZNF214, MEI4, PLCL2, IVNS1ABP, SOCS1, ZNF677, AMOT, KBTBD4, TMEM59, CREB3L2, RIMOC1, RNF111, DTWD2, IQCK, ZNF776, UMPS, PGM2L1, CREB1, MID2, ZNF181, CUL3, SRM, HSPA4L, LPP, RBSN, ITM2B, G0S2, SETX, BMI1, GCLC, SENP8, ANKRD50, LEPR, WWTR1, MGAT5, USP39, CHD9, ZNF830, ZMPSTE24, RBL2, CEPT1, XPA, PRKAA1, PRSS36, SOWAHC, SALL2, MTMR4, SWAP70, GTF2I, RAB10, MMP24, DOCK4, MTURN, ITPRID2, DYRK3, TMEM167B, RANBP2, KDELR2, PPT1, EPS15, ABCC4, VPS50, UVRAG, RPRD2, KDM6A, CHMP1B, JMJD1C, MAPK10, VAPA, MT2A, IQGAP1, COPS2, SNX12, NR3C1, POLA1, API5, CNBP, THUMPD1, SLC71A1, SLC12A6, ROR1, MAPK9, POLR1B, FARSB, SIPA1L1, FBXO21, LZTFL1, TRIM4, PNRC2, AHNAK, TENT4B, SNRPB, NECTIN3, LEPROT, RPF1, BFAR, KIAA0232, PTP4A2, GDI2, PGK1, CLMN, CLN5, HNRNPA0, SPATS2, MAGEH1, SGMS1, SLC35A5, SLC35F5, QNG1, ZW10, MITF, ERCC4, MMGT1, ID2, ZNF112, ZFAND5, WDR7, CNOT6, ZSCAN20, ESD, IGIP, RAB21, ZNF518B, TBC1D15, ZDHHC6, ACTR6, MFAP1, NCR3LG1, PYCR3, OSBPL8, TM9SF1, TNS1, PCGF5, AZI2, ZNF33A, SCNM1, PRKN, PPP1R3D, ITPKA, MSANTD4, ORC4, KLHDC2, SCARB2, RIN1, ARHGEF3, APC, MTO1, GCNT2, ST13, STARD3NL, VAV3, ZNF880, NDFIP2, HMGN4, VAPB, TPST1, PTBP3, ZNF132, ZNF615, SEC31A, LCMT2, ASH1L, RAB3GAP1, ATG4A, NKIRAS1, THAP9, POLR2B, ZDHHC21, CTDSPL2, ZFP1, ATP2C1, ZMYND11, USF3, FASTKD2, BLZF1, RNF214, CTBP2, DNAI7, CLP1, RNF170, POLR2C, SOCS7, MSN, TOX3, SPTLC2, SYNJ1, FAM227B, GNE, RNF149, MYO6, DGKI, ZFP82, USP10, IREB2, GOLT1B, ANAPC16, SOS2, NT5DC1, YIPF5, RASGEF1B, UBXN2B, IFIT5, ZNF790, PPP2R2A, PIGV, SCAND3, ZNF780A, WDSUB1, FHIP1A, SFXN1, EBAG9, ZNF45, FDPS, SHISA9, KIAA1217, KIAA1614, MKLN1, PLAA, EFCAB11, PDCD5, OPHN1, RBM3, USO1, EMC9, ZNF17, LYRM7, DAZAP2, HDHD2, ZSCAN12, ZNF671, POLR2M, ZNF829, MYO1D, PAFAH1B1, CEBPB, PDCD6IP, ZNF844, ZNF845, CPA5, AKAP1, TXNDC15, CRNKL1, ZYG11B, ZSCAN23, ZNF484, EPB41L5, GTF3C4, SPATA7, CLIC5, DSTN, LIPA, MACF1, CEBPZ, RASSF3, XPO4, KIF1B, HERPUD1, DCPH1, ZNF2, ZNF772, DBR1, AP2B1, TBC1D5, SCRN3, BBS12, ZP3, MTMR10, UBR1, ATAD1, WARS2, SARAF, MYO5B, ZNF223, NCOA4, ZNF689, RCBTB2, BBS7, CMAS, FRS2, TMED8, PCDHAC2, GCC1, ZFP36L2, RBM7, CRTC3, PLEKHA1, PGRMC2, RARRES2, LONRF3, ZNF561, TTL, BORCS7, OSBPL1A, LMBR1, PTEN, ARHGAP42, ZNF329, FASTKD5, PRRC1, JADE2, SUCNR1, EGLN1, ANKRD27, TSNAX, MTM1, EXOC6B, ZHX1, CALCOCO2, ZNF782, PURB, AFG2B, ACADSB, MPP1, PGM2, STXBP1, NCK1, KSR1, RNF169, SYNE2, ALPK1, PLEKHA7, ETV3, CREG1, OTUD7B, TCEAL8, KHDRBS3, NPAT, CHMP5, RC3H2, MFSD6, TRMT61B, CSNK1G1, MRPL23, ABCB10, FAM120B, MACC1, SLC50A1, LEPROTL1, PSMG3, KIFBP, CAVIN3, EIF2S2, EEF1A1, SMAD9, SRBD1, MRFAP1L1, VPS26A, ZNF253, USP33, DIXDC1, DSTYK, PANX2, ABHD17B, SMAD5, ANO6, DPYSL2, INSYN2B, PPARA, CYB5R5, ARHGEF12, TBCCD1, SLU7, PYROXD1, BCL2, MTHFR, ADAM10, TRAK2, NUDT3, PEX2, RNF125, SLC35B4, TMED3, CDKN1B, USP1, OST4, TIMP3, COX15, C8G, PPP1R14B, ACACA, OCLN, PTPRA, CHUK, ZNF669, TAAR1, VAMP3, TRIP11, UBXN10, RAB26, SIK2, ZNF79, PRRG4, PDZD8, PDLIM5, USP37, ZP1, DENND6A, ZNF148, NAA10, KTN1, DYNC1I2, ACOT9, DMXL1, COA7, NUTF2, ABHD13, AFG1L, BTG2, TSHZ1, LMBRD2, SMIM29, CD59, TET2, WASHC5, TAF10, ZNF573, MMADHC, GIN1, SGPP2, MED17, CTTNBP2NL, FNBP1L, TRIM32, S100A11, LANCL1, USP27X, GID4, SLC40A1, FAF2, BCL10, SLC66A3, HAPSTR1, RBM12, BBS10, DYM, ZNF225, ATP8A1, NBPF1, ZNRF2, USP30, ZNF654, MIB1, TBC1D4, TAF3, ZFP64, REST, GPR160, TRMT1L, TJP2, PEX12, PLRG1, RSL24D1, KCTD20, GRAMD2B, PRKAA2, DHX40, TMLHE, PLEKHF2, EFNA4, UTP14C, PEX11A, HHAT, IPO11, ZNF697, CHIC1, MED13L, ESYT2, ZBTB44, MRPL45, EIF4EBP2, TRMT10C, AHR, TMEM106B, EIF4H, CCDC171, SUCLA2, NKAPD1, RHPN2, STXBP3, MTSS1, PMS2, ZNF623, KLHL15, ZMAT2, SERF1B, DOCK8, MXI1, DPP8, PIK3C2A, DDX20, MRPS18B, PRR19, TCF7L2, HSPA1L, TLR4, USP53, IFT46, SNX2, FYCO1, MED13, SEC24B, LGALS1, ZKSCAN4, SMARCAD1, BTF3, MANEA, GPRASP3, ZNF704, BEX4, CHMP3, ZNF416, NUP54, NFATC3, TTPAL, TSC22D1, SESTD1, FBXL4, POLR1F, SPATA6, MFHAS1, THAP10, PGAP1, IL6ST, SNRPF, AP3B1, KLHL20, ZNF136, LANCL2, CD164, URI1, KLF6, NUDT15, ZBTB5, YME1L1, ZNF221, ARL2BP, CDKAL1, CILK1, AMOTL1, IRF2BP2, LRP6, FBXL13, REV3L, VPS35L, RIMKLA, CCDC47, NLRP14, ZNF222, CCN5, UBR3, HAUS2, MOB4, MOCS3, CWC27, THAP6, CEACAM1, LIN7C, TPRG1L, SACS, DUSP19, NPM3, TRIM13, RAP1GDS1, PNKD, HERC1, ZBTB34, NBPF3, IFNLR1, MPHOSPH8, ZNF737, ZFP37, SUGT1, SLC9A7, HBP1, DNAJC3, SYDE2, CCDC110, RC3H1, ATE1, RBM8A, RP2, PCDHAC1, APP, CDKL5, ABI1, RO60, TBL1X, ZC2HC1A, IMMP2L, MPL, BIRC6, SAC3D1, CBR4, GRIN2D, CRY2, RSBN1, CLINT1, FPGT, PPP6C, ZNF620, MAN1A2, CLOCK, PCLO, WDR3, EHBP1, TAPT1, CAPZA2, DENND4A, RASAL2, SLC25A46, FBXW2, TJP1, NBEAL1, CEP120, TBC1D8B, CAB39
